Paper: PMC13772318
Gene lists read by software from the paper's tables and supplementary files (Rummagene). Names were converted to human gene symbols, whatever the organism studied; row order is not kept.

Column: v1.xml-Table_1-Key_regulators
Genes (12): ALKBH5, FTO, METTL1, METTL16, METTL3, NAT10, NSUN2, NSUN5, TRMT61A, WTAP, YBX1, YTHDF3
